Paper: PMC11095218
Source: Rummagene, which extracts columns of genes from supplementary tables. Genes are given as human symbols even where the study used another organism, and not in the table's order.

Column: ADVS-11-2309562.nxml-Table_1-Gene
Genes (9): ITGA5 ITGB1 SCX RAC1 RHOA TPM1 ACTB ACTN1 PTK2
